Paper: PMC10963184
Source: Rummagene, which extracts columns of genes from supplementary tables. Genes are given as human symbols even where the study used another organism, and not in the table's order.

Column: main.nxml-Table_2-Benchmark
Genes (8): F5, F9, F3, F10, F2, ATP5PF, F7, F8
